Gene lists read by software from the paper's tables and supplementary files (Rummagene). Names were converted to human gene symbols, whatever the organism studied; row order is not kept.

Genes (2330): AAK1, ABCD3, ABHD2, ABHD5, ABI1, ABLIM1, ABTB1, ACAA1, ACADVL, ACAP1, ACAP2, ACBD3, ACER3, ACOX1, ACP5, ACSL1, ACSL4, ACTN1, ACTR2, ACTR3, ACY3, ADA, ADA2, ADAM17, ADAM19, ADAM28, ADCY7, ADD1, ADD3, ADGRE5, ADGRG3, ADISSP, ADRM1, AFF3, AFF4, AFTPH, AGA, AGFG1, AGO2, AGO3, AGO4, AGPAT2, AGPAT5, AGTPBP1, AGTRAP, AHCTF1, AHNAK, AHR, AIDA, AIF1, AIM2, AK4, AKAP13, AKIRIN2, AKNA, ALCAM, ALG13, ALOX5, ALOX5AP, ALYREF, ANAPC11, ANAPC15, ANKHD1, ANKRD11, ANKRD12, ANKRD13A, ANKRD13D, ANKRD28, ANKRD36, ANKRD36C, ANKRD44, ANLN, ANO6, ANP32A, ANP32B, ANP32E, ANPEP, ANXA1, ANXA11, ANXA2, ANXA3, ANXA4, ANXA6, AOAH, AP1G1, AP1S2, AP2S1, AP3B1, APAF1, APBB1IP, APC, APLP2, APMAP, APOBEC3A, APOBR, AQP9, ARAP2, ARF6, ARFGEF1, ARFGEF2, ARG1, ARHGAP11A, ARHGAP17, ARHGAP19, ARHGAP24, ARHGAP25, ARHGAP26, ARHGAP30, ARHGAP45, ARHGAP9, ARHGDIA, ARHGDIB, ARHGEF7, ARID2, ARID3A, ARID4A, ARID4B, ARIH1, ARL16, ARL4A, ARL4C, ARL6IP1, ARL6IP5, ARL6IP6, ARL8B, ARPC1B, ARPC2, ARPC3, ARPC4, ARPC5, ARPC5L, ARPP21, ARRB2, ARRDC3, ASAH1, ASAP1, ASF1B, ASGR1, ASH1L, ASH2L, ASPM, ASRGL1, ASXL1, ASXL2, ATAD1, ATAD2, ATAD2B, ATAD5, ATF7IP, ATG3, ATG4C, ATL3, ATM, ATOSA, ATOX1, ATP11A, ATP11B, ATP13A3, ATP1A1, ATP1B1, ATP1B3, ATP2B1, ATP5F1E, ATP5MC3, ATP5PO, ATP6AP2, ATP6V0A1, ATP6V0B, ATP6V0C, ATP6V0D1, ATP6V0E1, ATP6V1A, ATP6V1B2, ATP6V1C1, ATP6V1E1, ATP6V1F, ATP6V1G1, ATP6V1H, ATR, ATRX, ATXN7, ATXN7L3B, AURKA, AURKB, AZI2, AZIN1, B3GNT5, B4GALT5, BACC1, BACH1, BACH2, BANK1, BARD1, BASP1, BAX, BAZ1A, BAZ1B, BAZ2A, BCAS4, BCL11A, BCL11B, BCL2, BCL2A1, BCL2L12, BCL3, BCL6, BCL7A, BCLAF1, BCOR, BDP1, BHLHE40, BID, BIN1, BIN2, BIRC3, BIRC5, BIRC6, BLK, BLM, BLNK, BLOC1S1, BLTP1, BLTP3B, BLVRA, BLVRB, BNIP2, BNIP3L, BOD1L1, BRAF, BRCA1, BRCA2, BRD10, BRI3, BRI3BP, BRIP1, BRWD1, BSDC1, BST1, BTAF1, BTF3, BTG1, BTG2, BTG3, BTK, BTLA, BTN3A2, BUB1, BUB1B, BUB3, BUD31, BZW1, C12orf57, C12orf75, C19orf25, C19orf38, C1D, C1GALT1, C1QBP, C1orf162, C1orf21, C1orf56, C21orf58, C2CD5, C3AR1, C3orf38, C4orf33, C5AR1, C6orf89, C9orf72, C9orf78, CAB39, CACNA2D4, CALHM6, CALM1, CALM3, CAMK2D, CANX, CAP1, CAPG, CAPN2, CAPN7, CAPZA1, CAPZA2, CARD16, CARD8, CARHSP1, CARS2, CASP1, CASP4, CASP8, CAST, CBFA2T3, CBFB, CBL, CBX1, CBX5, CCDC107, CCDC12, CCDC125, CCDC14, CCDC32, CCDC50, CCDC69, CCDC88A, CCDC88B, CCNA2, CCNB1, CCNB2, CCND2, CCND3, CCNDBP1, CCNE2, CCNF, CCNG1, CCNG2, CCNI, CCNK, CCNL1, CCNL2, CCP110, CCPG1, CCR1, CCR2, CCR7, CCT2, CCT5, CD109, CD14, CD163, CD177, CD180, CD2, CD200, CD22, CD24, CD27, CD2AP, CD300E, CD300LF, CD302, CD33, CD34, CD36, CD37, CD38, CD3D, CD3G, CD40, CD44, CD46, CD47, CD48, CD52, CD53, CD55, CD63, CD68, CD7, CD72, CD74, CD79A, CD79B, CD81, CD86, CD93, CD96, CD99, CDA, CDC16, CDC20, CDC25B, CDC25C, CDC26, CDC40, CDC42, CDC42EP3, CDC42SE1, CDC42SE2, CDC50A, CDC7, CDCA2, CDCA3, CDCA4, CDCA5, CDCA7, CDCA8, CDK1, CDK14, CDK2AP2, CDK5RAP2, CDKN2A, CDKN2C, CDKN2D, CDKN3, CDT1, CDV3, CEACAM4, CEBPB, CEBPD, CEBPE, CEBPG, CELF1, CENPA, CENPC, CENPE, CENPF, CENPH, CENPK, CENPL, CENPM, CENPN, CENPS, CENPU, CENPW, CEP152, CEP192, CEP295, CEP350, CEP55, CEP70, CEP78, CEP95, CERT1, CFD, CFL1, CFLAR, CFP, CGAS, CHCHD10, CHD1, CHD2, CHD6, CHD9, CHEK1, CHI3L2, CHIC2, CHML, CHMP2A, CHMP3, CHMP4A, CHMP4B, CHMP5, CHMP7, CHP1, CHPT1, CHRAC1, CHST12, CIAO2A, CIITA, CIP2A, CIT, CITED2, CITED4, CKAP2, CKAP2L, CKAP4, CKAP5, CKLF, CKS1B, CKS2, CLEC11A, CLEC12A, CLEC2D, CLEC4E, CLEC5A, CLEC7A, CLECL1, CLIC1, CLIP1, CLK1, CLMB, CLN8, CLSPN, CLTA, CLTC, CMC2, CMIP, CMTM2, CMTM6, CMTR2, CNBP, CNIH4, CNN2, CNOT1, CNST, CNTLN, CNTRL, COBLL1, COMMD4, COMMD8, COPA, COPE, COPS3, COQ10B, COQ2, COQ4, CORO1A, CORO1C, COTL1, COX17, COX7A2, COX7A2L, COX7B, COX8A, COXFA4, CPD, CPEB4, CPNE3, CPPED1, CPVL, CR1, CRAT, CREB5, CREBBP, CREBRF, CREG1, CRISPLD2, CRLF3, CRTAP, CRYBG1, CSE1L, CSF2RA, CSF3R, CSGALNACT1, CSGALNACT2, CSK, CSNK1A1, CSNK1G3, CSRNP1, CST3, CST7, CSTA, CSTB, CTBS, CTCF, CTDSP1, CTDSPL2, CTNNA1, CTNNAL1, CTNNB1, CTSA, CTSB, CTSD, CTSG, CTSH, CTSS, CTSW, CTSZ, CUL1, CWC25, CXCL16, CXCR4, CXXC5, CYB561A3, CYB561D2, CYB5R4, CYBA, CYBB, CYFIP2, CYLD, CYP4F3, CYRIB, CYSLTR1, CYSTM1, CYTH1, CYTH4, CYTIP, DAPP1, DAZAP2, DBF4, DBI, DBNL, DCK, DCP2, DCTN3, DDB1, DDB2, DDHD1, DDIT3, DDIT4, DDT, DDX17, DDX21, DDX39A, DDX39B, DDX3X, DDX3Y, DDX46, DDX6, DDX60L, DEGS1, DEK, DENND10, DENND11, DENND1A, DENND1B, DENND4A, DEPDC1, DEPDC1B, DERA, DGKA, DHFR, DHRS7, DHX15, DIAPH2, DIAPH3, DLGAP5, DMAC1, DMXL1, DMXL2, DNA2, DNAJA1, DNAJB11, DNAJB6, DNAJC10, DNAJC13, DNAJC15, DNAJC3, DNAJC5, DNAJC7, DNAJC8, DNAJC9, DNASE1L1, DNM1L, DNMT1, DNTT, DOCK10, DOCK11, DOCK2, DOCK8, DOK2, DOK3, DPH3, DPP7, DPP8, DPYD, DRAM1, DSN1, DTYMK, DUSP1, DUSP22, DUSP3, DUSP6, DUT, DYNC1H1, DYNC1LI1, DYNC1LI2, DYNLL1, DYNLT1, DYNLT3, DYRK1A, DYSF, E2F2, E2F7, E2F8, EAF2, EBPL, ECE1, ECHDC1, ECI1, ECM1, ECT2, EDF1, EED, EEF1B2, EEF1D, EEF1G, EFHD2, EGR1, EHBP1L1, EHD1, EID1, EIF1AY, EIF1B, EIF2A, EIF2AK3, EIF2S2, EIF3D, EIF3E, EIF4A1, EIF4E3, EIF4EBP2, EIF6, ELF2, ELK3, ELOC, ELOVL5, EMB, EMC3, EMC9, EMILIN2, EML4, EMP1, EMP3, ENO1, ENY2, EP300, EPB41, EPG5, EPHB6, EPS15, ERAP2, ERGIC1, ERGIC3, ERI1, ERI2, ERO1A, ERP29, ERP44, ESCO2, ETF1, ETS1, EVI2A, EVI2B, EVL, EWSR1, EXOSC3, EXOSC9, EZH2, EZR, F13A1, F5, FAAH, FABP5, FADS1, FAF2, FAM107B, FAM111A, FAM111B, FAM120A, FAM133B, FAM50A, FAM76B, FAM91A1, FANCB, FANCD2, FANCI, FAR1, FBXL5, FBXO11, FBXO43, FBXO5, FBXO9, FBXW2, FCER1G, FCER2, FCGR1A, FCGR2A, FCGR2B, FCGR3B, FCGRT, FCMR, FCN1, FCRL1, FCRL2, FEN1, FERMT3, FERRY3, FES, FGD2, FGD4, FGL2, FGR, FIGNL1, FKBP15, FKBP1A, FKBP2, FKBP5, FLNA, FLNB, FLOT1, FLOT2, FLT3, FMNL1, FNBP1, FNBP4, FNDC3B, FNIP1, FNTA, FOLR3, FOS, FOSB, FOSL2, FOXM1, FOXN2, FOXO3, FOXP1, FPR1, FPR2, FRAT1, FRAT2, FRY, FSAF1, FUCA1, FUT4, FXYD5, FYB1, FYN, G2E3, G6PD, GABARAP, GADD45A, GADD45B, GAMT, GAPT, GAS7, GASK1B, GATAD2B, GBA1, GBP2, GBP4, GCA, GCHFR, GCNT1, GCNT2, GEN1, GGA2, GGH, GGNBP2, GIMAP1, GIMAP4, GIMAP7, GINS1, GINS4, GLA, GLIPR1, GLIPR2, GLRX, GLS, GLTP, GLUL, GM2A, GMNN, GNAI2, GNAI3, GNAS, GNB2, GNG2, GNPDA1, GNPTAB, GNS, GOLGA4, GOLGB1, GPAA1, GPAT3, GPATCH8, GPCPD1, GPI, GPR174, GPR183, GPR35, GPR65, GPS2, GPSM3, GRB2, GRINA, GRK2, GRK3, GRK6, GRN, GSDMD, GSN, GSTK1, GSTO1, GTF2A2, GTF2B, GTF3C5, GTPBP4, GTSE1, GUCY1A1, GUSB, GYG1, GYPC, H1-0, H1-10, H1-2, H1-3, H1-4, H1-5, H2AC11, H2AC12, H2AC13, H2AC14, H2AC15, H2AC16, H2AC17, H2AC20, H2AC21, H2AC6, H2AC8, H2AJ, H2AX, H2AZ1, H2AZ2, H2BC18, H2BC3, H2BC9, H3C10, H3C2, H3C3, H3C7, H3C8, H4C3, H4C5, H4C6, H4C8, HACD4, HAPSTR1, HAT1, HBA1, HBA2, HBS1L, HCK, HCLS1, HCST, HDAC9, HEBP2, HECA, HECTD1, HELLS, HELZ, HERC1, HERC5, HERPUD1, HES4, HEXB, HGF, HIF1A, HIGD2A, HINT1, HIPK1, HIPK2, HIPK3, HIVEP1, HJURP, HK1, HLA-A, HLA-B, HLA-C, HLA-DMA, HLA-DMB, HLA-DPA1, HLA-DPB1, HLA-DQA1, HLA-DQA2, HLA-DQB1, HLA-DRA, HLA-DRB1, HLA-E, HLA-F, HMGA1, HMGB2, HMGB3, HMGN2, HMGXB4, HMMR, HMOX1, HNRNPA2B1, HNRNPA3, HNRNPAB, HNRNPD, HNRNPH1, HNRNPH3, HNRNPL, HNRNPUL1, HOMER3, HOOK3, HOPX, HP, HRH2, HSD17B11, HSD17B4, HSP90B1, HSPA1A, HSPA4, HSPA5, HSPA6, HSPA9, HSPB1, HTATIP2, HVCN1, HYCC2, IARS1, ICAM2, ICAM3, ID2, ID3, IDH2, IER2, IER5, IER5L, IFI27L2, IFI30, IFI44L, IFI6, IFITM2, IFITM3, IFNGR1, IFNGR2, IFRD1, IFT57, IGF2BP2, IGF2R, IGFBP7, IGLL1, IGSF6, IKBIP, IKBKB, IKZF1, IKZF3, IL10RA, IL10RB, IL13RA1, IL17RA, IL18R1, IL1R2, IL1RAP, IL1RN, IL32, IL6R, IL6ST, ILK, IMPDH1, INCENP, ING1, ING3, INKA1, INO80D, INSIG1, IPCEF1, IQGAP1, IQGAP3, IQSEC1, IRAG2, IRAK3, IRAK4, IREB2, IRF1, IRF2, IRF2BP2, IRF2BPL, IRF3, IRF8, IRF9, IRS2, ISCU, ISG20, ITCH, ITFG1, ITFG2, ITGA4, ITGAL, ITGAM, ITGAX, ITGB2, ITGB3BP, ITM2A, ITM2C, ITPK1, ITPR1, IVNS1ABP, JAK1, JAK2, JAML, JARID2, JCHAIN, JDP2, JMJD1C, JOSD1, JTB, JUN, JUNB, KANSL1, KAT6A, KAT6B, KATNBL1, KBTBD11, KBTBD7, KCNAB2, KCNE3, KCTD12, KDM6B, KDM7A, KIAA0040, KIAA0232, KIAA0319L, KIAA0586, KIAA0930, KIF11, KIF14, KIF15, KIF18A, KIF18B, KIF1B, KIF20B, KIF22, KIF23, KIF2C, KIF4A, KIF5B, KIFC1, KIN, KIT, KLF10, KLF13, KLF2, KLF4, KLF6, KLF7, KLF9, KLHL24, KLHL36, KLHL8, KMT2C, KMT2E, KMT5B, KNL1, KNOP1, KNTC1, KPNA2, KPNA5, KRR1, LACTB, LAIR1, LAMP2, LAMTOR1, LAMTOR2, LAMTOR4, LAPTM4A, LAPTM5, LASP1, LAT2, LBH, LBR, LCK, LCOR, LCP1, LCP2, LDHA, LDLRAD4, LEF1, LGALS1, LGALS3, LIG1, LILRA2, LILRA5, LILRB2, LILRB3, LILRB4, LIMD2, LIN54, LIN7C, LIN9, LITAF, LLPH, LMBRD1, LMNA, LMNB1, LMNB2, LMO2, LMO4, LPAR6, LPGAT1, LPXN, LRCH3, LRG1, LRP1, LRP10, LRPAP1, LRR1, LRRC25, LRRC75A, LRRFIP1, LRRK1, LRRK2, LSM3, LSM4, LSM5, LSM8, LSP1, LST1, LTA4H, LTB, LTB4R, LTBR, LTF, LUC7L3, LY86, LY96, LYN, LYST, LYZ, MAD2L1, MAFB, MAFG, MAGOHB, MALT1, MAML2, MAN2A2, MAP1A, MAP1LC3B, MAP2K1, MAP2K2, MAP2K3, MAP2K6, MAP3K1, MAP3K2, MAP3K20, MAP3K3, MAP3K5, MAP3K8, MAP4K4, MAPK1, MAPK14, MAPKAPK2, MAPRE1, MARCKS, MARCKSL1, MARF1, MARK2, MASTL, MAX, MBD2, MBD4, MBNL1, MBNL3, MBP, MBTPS1, MCEMP1, MCL1, MCM10, MCM3, MCM4, MCM7, MCMBP, MCOLN1, MCTP1, MCTS1, MCUB, MDFIC, MDK, MDM4, MED13, MED13L, MED17, MED23, MEF2A, MEF2C, MEGF9, MELK, METTL8, METTL9, MFGE8, MFSD1, MGAM, MGAT1, MGAT4A, MGAT5, MGME1, MGST1, MGST2, MGST3, MICAL1, MICOS10, MICU1, MICU2, MIDEAS, MIDN, MIMS2, MIS18BP1, MITD1, MKI67, MKLN1, MKNK2, MKRN1, MLKL, MLLT11, MMD, MMP25, MMP8, MMP9, MMS22L, MND1, MNDA, MOB1A, MOB3A, MORC3, MOSPD2, MPEG1, MPHOSPH9, MPO, MPP1, MRI1, MRPL13, MRPL17, MRPL33, MRPL54, MRPL57, MRPS24, MS4A1, MS4A4A, MS4A6A, MS4A7, MSH2, MSI2, MSL1, MSL3, MSN, MSRB1, MX2, MXD1, MXD3, MYB, MYBL2, MYD88, MYDGF, MYH9, MYL12A, MYL6, MYL6B, MYO18B, MYO1F, MYO1G, MYSM1, MZB1, MZT2A, MZT2B, N4BP1, N4BP2, NAA50, NABP1, NADK, NAGA, NAGK, NAIP, NAMPT, NANS, NAP1L4, NAPRT, NASP, NBEAL2, NBPF19, NCAPD2, NCAPD3, NCAPG, NCAPG2, NCAPH, NCAPH2, NCBP2, NCF1, NCF2, NCF4, NCK2, NCOA2, NCOA3, NCOA4, NDC80, NDFIP1, NDRG1, NDUFA2, NDUFB9, NDUFS6, NECAP1, NEDD1, NEDD8, NEDD9, NEIL3, NEK2, NELFE, NET1, NETO2, NFAM1, NFAT5, NFATC3, NFE2L2, NFIL3, NFYA, NFYB, NHLRC2, NIBAN1, NIBAN3, NICOL1, NID1, NIN, NINJ1, NIPBL, NKG7, NKTR, NLRC5, NME2, NME3, NOC3L, NONO, NOP10, NOP53, NOSIP, NOTCH1, NOTCH2, NPC2, NPEPPS, NPIPB5, NPTN, NR3C1, NR4A2, NRBF2, NREP, NRGN, NRM, NSA2, NSD1, NSD2, NSD3, NSMCE1, NUCB2, NUCKS1, NUDT1, NUDT16, NUDT16L1, NUDT21, NUF2, NUFIP2, NUMB, NUP153, NUP210, NUP214, NUP58, NUP88, NUP98, NUS1, NUSAP1, NXT2, OAZ1, OCIAD2, ODF2L, OGA, OGFRL1, OPTN, ORAI2, ORMDL1, ORMDL2, OSBPL10, OSBPL11, OSBPL8, OSBPL9, OSCAR, OST4, OSTC, OSTF1, OTULINL, OXCT1, OXR1, P2RX4, P2RX5, P2RY10, P2RY13, P4HB, PABIR2, PABPC1, PACS1, PADI4, PAFAH1B3, PAG1, PAICS, PAK1, PAK2, PALM2AKAP2, PAN3, PARP14, PARP15, PARP2, PARPBP, PATL1, PAX5, PAXX, PBDC1, PBX3, PCBP1, PCDH10, PCGF5, PCIF1, PCLAF, PCM1, PCMT1, PCNA, PCNP, PCNT, PCNX1, PCNX4, PCSK7, PDCD7, PDE7A, PDIA3, PDIA4, PDLIM1, PDLIM7, PDPK1, PDS5B, PDXK, PECAM1, PELI1, PFN1, PGAM1, PGD, PGK1, PGLS, PGLYRP1, PHACTR1, PHC2, PHF11, PHF14, PHF19, PHF20L1, PHF21A, PHIP, PHKB, PHPT1, PHTF2, PHYKPL, PIAS1, PICALM, PIGK, PIK3AP1, PIK3CA, PIK3CD, PIK3CG, PIK3R1, PIKFYVE, PILRA, PIM1, PIP4P2, PJA2, PKIG, PKM, PKMYT1, PKN2, PLAAT4, PLAC8, PLAUR, PLCG2, PLD4, PLEC, PLEK, PLEKHA2, PLEKHF2, PLIN2, PLK1, PLK4, PLP2, PLPP5, PLSCR1, PLXNC1, PMF1, PNN, PNP, PNRC1, PNRC2, POC1A, POGLUT3, POLD3, POLD4, POLE3, POLE4, POLQ, POLR1F, POLR2J3, POLR2K, POLR2L, POLR3K, POU2AF1, POU2F2, PPIA, PPIB, PPIG, PPM1A, PPM1K, PPP1CA, PPP1CB, PPP1R14B, PPP1R15A, PPP1R15B, PPP1R18, PPP2R5A, PPP2R5C, PPP3CA, PPP4R3A, PPP6R3, PPTC7, PRAM1, PRC1, PRCP, PRDM2, PRDX2, PRDX3, PRDX5, PRELID1, PREX1, PRIM1, PRIM2, PRKACA, PRKAG2, PRKAR1A, PRKCB, PRKCD, PRKCE, PRKDC, PRMT2IP, PRNP, PROK2, PRP4K, PRPS2, PRR11, PRR13, PRRC2B, PRRG4, PSAP, PSIP1, PSMA6, PSMB3, PSMB9, PSMC3, PSMD7, PSMD9, PSME4, PSPC1, PSTPIP1, PSTPIP2, PTAFR, PTBP2, PTBP3, PTGS2, PTK2B, PTPN1, PTPN12, PTPN18, PTPN22, PTPN6, PTPRC, PTPRE, PTPRJ, PTRHD1, PTTG1, PTTG1IP, PUM1, PURA, PURB, PXDN, PXK, PYCARD, PYGL, PYHIN1, QPCT, QRICH1, QRSL1, R3HDM4, RAB10, RAB11FIP1, RAB13, RAB14, RAB18, RAB20, RAB22A, RAB27A, RAB31, RAB32, RAB34, RAB3D, RAB5A, RAB5C, RAB5IF, RAB7A, RAB8B, RAB9A, RAC1, RAC2, RACGAP1, RAD21, RAD51AP1, RALGAPA2, RALGPS2, RAMAC, RAN, RANBP1, RANGAP1, RAP1A, RAPGEF1, RASD1, RASSF2, RASSF3, RASSF4, RASSF5, RB1, RB1CC1, RBBP6, RBBP7, RBIS, RBL1, RBL2, RBM15, RBM22, RBM25, RBM27, RBM3, RBM33, RBM38, RBM4, RBM47, RBM5, RBMS1, RBMX, RBP7, RBPJ, RBX1, RC3H1, RCCD1, RCOR1, RCSD1, RECQL, REEP5, REL, RER1, RERE, RESF1, RETN, RFC4, RFLNB, RFWD3, RGCC, RGL4, RGS18, RGS19, RGS2, RHEB, RHOA, RHOG, RHOQ, RHOT1, RHOU, RICTOR, RILPL2, RIPOR2, RLF, RLIM, RMDN1, RMI1, RNASE2, RNASE6, RNASEH2B, RNASEH2C, RNASEK, RNASET2, RNF13, RNF130, RNF14, RNF149, RNF167, RNF181, RNF213, RNF24, RNF38, RNF7, RNH1, RNMT, RNPEPL1, ROCK1, RRBP1, RREB1, RRM1, RRM2, RRP7A, RSBN1L, RSF1, RTCB, RTN3, RUFY3, RUNX1, RXRA, S100A10, S100A11, S100A12, S100A4, S100A6, S100A8, S100A9, S100P, S100Z, S1PR4, SAE1, SAMD9L, SAMHD1, SAMSN1, SAP30, SARAF, SARNP, SAT1, SAT2, SAXO6, SBDS, SCAI, SCAMP2, SDCBP, SDF2L1, SEC11A, SEC14L1, SEC16A, SEC62, SECISBP2, SEL1L3, SELENOT, SELENOW, SELL, SELPLG, SEM1, SEMA4A, SEMA4D, SENP6, SEPHS1, SEPTIN2, SEPTIN6, SEPTIN7, SEPTIN9, SERINC1, SERINC5, SERP1, SERPINA1, SERPINB1, SERPINB10, SERPINB2, SERPINB6, SERPINB8, SERPINB9, SERTAD2, SESTD1, SETD2, SETX, SF1, SFMBT1, SFMBT2, SFPQ, SGO1, SGO2, SH2B3, SH2D3C, SH3BGRL, SH3BGRL3, SH3BP2, SH3BP5, SH3GLB1, SH3KBP1, SH3YL1, SHCBP1, SHISA5, SHKBP1, SHOC2, SIN3A, SIPA1, SIRAL2, SIRPA, SIRPB1, SIT1, SIVA1, SKA1, SKA2, SKA3, SKAP2, SKIL, SLA, SLAIN2, SLC16A3, SLC16A7, SLC1A3, SLC20A1, SLC25A24, SLC25A37, SLC2A3, SLC31A2, SLC36A4, SLC38A1, SLC40A1, SLC43A3, SLC44A1, SLC5A3, SLC6A6, SLC71A2, SLC75A1, SLC7A7, SLCO3A1, SLK, SLMAP, SLU7, SMAP2, SMC1A, SMC2, SMC4, SMC6, SMCHD1, SMCO4, SMDT1, SMG1, SMG6, SMIM14, SMIM24, SMIM3, SMU1, SMYD3, SNAP23, SNRK, SNRNP25, SNRNP27, SNRPB, SNRPD3, SNRPG, SNRPN, SNW1, SNX10, SNX13, SNX18, SNX2, SNX27, SNX3, SNX30, SOD2, SORL1, SOS2, SP100, SP110, SP140, SP140L, SP3, SPAG5, SPAG9, SPC24, SPC25, SPCS1, SPCS3, SPDL1, SPECC1, SPECC1L, SPEN, SPG11, SPG21, SPI1, SPIB, SPINK2, SPON2, SPOPL, SPPL2A, SPTAN1, SPTBN1, SPTLC1, SPTLC2, SPTSSA, SQOR, SRA1, SREK1, SRGAP2, SRGAP2B, SRGAP2C, SRGN, SRPK1, SRPK2, SRSF10, SRSF11, SRSF3, SRSF4, SRSF6, SRSF7, SS18L2, SSBP2, SSH2, SSR2, ST18, ST3GAL6, ST6GAL1, ST8SIA4, STAT5A, STAT6, STAU2, STEAP4, STIL, STIM2, STING1, STK10, STK17A, STK17B, STK24, STK38, STK4, STMN1, STMP1, STOM, STRBP, STT3B, STX10, STX17, STX3, STX7, STXBP2, STXBP5, SUB1, SUCNR1, SUCO, SUGP2, SULT1B1, SUMO3, SUPT4H1, SURF1, SURF4, SUZ12, SVIL, SWAP70, SYCP2, SYK, SYNC, SYNE1, SYNE2, SYNE3, SYNGR1, SYNGR2, SYNJ2, SYNRG, SYPL1, SYS1, TAB2, TACC1, TACC3, TAF1, TAF10, TAF15, TAF7, TAGAP, TALDO1, TANK, TAPBP, TASL, TASOR, TASP1, TBC1D10C, TBCA, TBL1XR1, TCAF1, TCERG1, TCF19, TCF4, TCF7, TCHP, TCIRG1, TCL1A, TDP1, TEDC1, TENT4A, TENT5A, TERF2, TET2, TFDP1, TFDP2, TFEC, TFF3, TFRC, TGFBR2, THAP5, THBD, THEMIS2, TIMELESS, TIMP1, TIMP2, TIPARP, TIPE2, TK1, TKT, TLE4, TLE5, TLN1, TLR1, TLR10, TLR4, TLR7, TLR8, TM9SF2, TMBIM4, TMBIM6, TMED2, TMED4, TMED5, TMEM106C, TMEM107, TMEM131, TMEM154, TMEM167A, TMEM170B, TMEM203, TMEM205, TMEM222, TMEM242, TMEM243, TMEM39A, TMEM71, TMEM91, TMF1, TMOD3, TMPO, TMSB4X, TMT1A, TMX4, TNFAIP2, TNFAIP6, TNFAIP8, TNFRSF13C, TNFRSF1B, TNFSF10, TNFSF13B, TNRC6A, TNRC6B, TOB1, TOLLIP, TOMM22, TOMM6, TOMM7, TOP2A, TOPBP1, TOR1AIP1, TOX, TP53INP1, TPD52L2, TPM3, TPP1, TPX2, TRA2A, TRA2B, TRAF3IP3, TRAF5, TRAPPC1, TRAPPC2L, TRAPPC5, TRAT1, TRIM14, TRIM21, TRIM22, TRIM26, TRIM38, TRIM4, TRIM44, TRIM56, TRIM59, TRIOBP, TRIP4, TROAP, TRPM7, TSC22D3, TSEN34, TSPAN13, TSPAN14, TSPAN3, TSPAN33, TSPO, TSTD1, TTC14, TTC19, TTF1, TTF2, TTK, TUBA1A, TUBA1B, TUBA1C, TUBA4A, TUBB, TUBB4B, TUT4, TUT7, TXNDC17, TXNIP, TYMP, TYMS, TYROBP, UBA6, UBASH3B, UBB, UBC, UBE2A, UBE2B, UBE2C, UBE2D1, UBE2D2, UBE2D3, UBE2E1, UBE2E2, UBE2E3, UBE2H, UBE2I, UBE2R2, UBE2S, UBE2T, UBE2V1, UBLCP1, UBP1, UBQLN1, UBQLN2, UBR4, UBR5, UBTF, UCP2, UFD1, UGCG, UHRF2, UIMC1, UPF2, UPP1, UQCR11, UQCRC1, USP1, USP10, USP15, USP16, USP3, USP39, USP4, USP47, USP6NL, USP7, USP8, USP9X, UTRN, UTY, VAMP3, VAMP5, VAMP8, VAPB, VASP, VCAN, VCL, VCP, VEZF1, VEZT, VIM, VMP1, VNN2, VOPP1, VPREB1, VPREB3, VPS13D, VPS29, VPS41, VRK1, VSIR, VSTM1, WAS, WASF1, WBP11, WDFY1, WDFY3, WDHD1, WDR1, WDR26, WDR76, WDR82, WEE1, WIPF1, WTAP, WWP2, XAF1, XBP1, XPA, XPO1, XPO6, XRN1, YBX3, YEATS4, YPEL3, YPEL5, YWHAB, YWHAG, YWHAH, YWHAZ, ZBED11, ZBTB20, ZBTB43, ZC3H13, ZC3HAV1, ZCCHC10, ZCCHC7, ZCCHC8, ZDHHC12, ZDHHC2, ZDHHC20, ZDHHC5, ZDHHC7, ZEB1, ZEB2, ZFAND2B, ZFAND3, ZFAND5, ZFAND6, ZFP36, ZFP36L1, ZFP91, ZFY, ZFYVE16, ZGRF1, ZMYM2, ZNF100, ZNF101, ZNF106, ZNF107, ZNF138, ZNF148, ZNF207, ZNF217, ZNF230, ZNF281, ZNF292, ZNF326, ZNF367, ZNF428, ZNF439, ZNF451, ZNF467, ZNF506, ZNF507, ZNF644, ZNF701, ZNF706, ZNF721, ZNF75A, ZNF780B, ZNF830, ZNF92, ZNFX1, ZNRF1, ZWINT, ZYX, ZZEF1
Column: 13073_2025_1585_MOESM1_ESM.xlsx-Table_S4-Unnamed_6

Paper: PMC12771788 (part 1 of 2)
